Paper: PMC9532393 (part 1 of 5)
Source: Rummagene, which extracts columns of genes from supplementary tables. Genes are given as human symbols even where the study used another organism, and not in the table's order.

Column: 41467_2022_33558_MOESM4_ESM.xlsx-TF-genename
Caption: Thus, we analyzed the transcriptomes of Thp**1**  Supplementary Dataset 1
Genes (246): ABTB3, AHR, ALX1, ALX4, ARID3B, ARID5A, ARID5B, ARNT2, ATF3, ATF5, BACH1, BATF3, BCL11A, BCL6, BHLHE22, BHLHE40, BMAL1, BMAL2, BTG2, CARF, CC2D1B, CREB3, CREB3L4, CREM, CSRNP1, CSRNP2, CUX2, DACH1, DLX3, DLX6, DMRT2, DPF1, DPF3, E2F2, E2F5, EAF2, EBF3, EBF4, EGR2, EGR3, EGR4, ELK3, EMX1, EN2, EPAS1, ETS1, ETV5, FOS, FOSB, FOSL1, FOXD3, FOXD4, FOXF2, FOXG1, FOXM1, FOXN4, FOXO4, FOXP2, GATA2, GATA6, GFI1B, GLI3, GLIS2, GLIS3, GPER1, GSC, HES1, HES4, HEY1, HEY2, HEYL, HIC1, HIF1A, HIVEP2, HLTF, HMGA2, HOXA1, HOXA10, HOXA13, HOXA5, HOXA6, HOXA7, HOXB6, HOXB9, HOXC4, HOXD13, HSF4, IFI16, INSM1, IRF2, IRF7, IRX3, IRX5, ISL1, JUNB, JUND, KLF15, KLF2, KLF4, KLF5, KLF6, KLF9, LHX3, LHX4, LMX1B, MAF, MAFB, MAFF, MAFG, MAFK, MEF2A, MESP2, MITF, MLXIPL, MSC, MXD3, MYBL1, MYBL2, MYC, MYEF2, NEUROG3, NFATC3, NFE2, NFE2L1, NFIL3, NFKB1, NFKBIZ, NKX2-3, NKX3-2, NKX6-3, NPAS1, NR1D1, NR1D2, NR2F1, NR4A1, NR4A2, NR4A3, NR5A2, NR6A1, NRG1, ONECUT2, ONECUT3, OSR2, OTP, OTX1, OVOL2, PATZ1, PAX8, PAX9, PBX4, PHF10, PHF7, PLSCR1, POU2F1, POU2F2, POU3F3, POU4F1, POU5F1, PPARD, PPARG, PRDM1, PRDM13, PRDM5, RARG, RAX, RELB, RNF141, RORA, SALL4, SARNP, SHOX2, SIM1, SIX1, SIX2, SIX3, SKIL, SNAI1, SNAI3, SOX1, SOX12, SOX3, SOX4, SOX9, SP110, SP9, SPI1, SPIB, SRF, STAT1, STAT3, STAT5A, TAL1, TBX1, TBX2, TBX3, TBX4, TBX6, TCF4, TCF7, TCF7L1, TCF7L2, TCFL5, TEAD4, TFAP2A, TFDP2, TFE3, TGFB1I1, TGIF1, THRA, TP63, TRPS1, TSC22D1, TSHZ1, TSHZ3, TXK, VENTX, WT1, ZFHX3, ZFP90, ZIC2, ZIC5, ZNF10, ZNF136, ZNF138, ZNF154, ZNF175, ZNF22, ZNF239, ZNF251, ZNF256, ZNF267, ZNF274, ZNF284, ZNF367, ZNF395, ZNF43, ZNF431, ZNF433, ZNF492, ZNF496, ZNF536, ZNF69, ZNF692, ZNF711, ZNF85, ZSCAN12

Column: 41467_2022_33558_MOESM4_ESM.xlsx-TF-id
Caption: Thus, we analyzed the transcriptomes of Thp**1**  Supplementary Dataset 1
Genes (245): ABTB3, AHR, ALX1, ALX4, ARID3B, ARID5A, ARID5B, ARNT2, ATF3, ATF5, BACH1, BATF3, BCL11A, BCL6, BHLHE22, BHLHE40, BMAL1, BMAL2, BTG2, CARF, CC2D1B, CREB3, CREB3L4, CREM, CSRNP1, CSRNP2, CUX2, DLX3, DLX6, DMRT2, DPF1, DPF3, E2F2, E2F5, EAF2, EBF3, EBF4, EGR2, EGR3, EGR4, ELK3, EMX1, EN2, EPAS1, ETS1, ETV5, FOS, FOSB, FOSL1, FOXD3, FOXD4, FOXF2, FOXG1, FOXM1, FOXN4, FOXO4, FOXP2, GATA2, GATA6, GFI1B, GLI3, GLIS2, GLIS3, GPER1, GSC, HES1, HES4, HEY1, HEY2, HEYL, HIC1, HIF1A, HIVEP2, HLTF, HMGA2, HOXA1, HOXA10, HOXA13, HOXA5, HOXA6, HOXA7, HOXB6, HOXB9, HOXC4, HOXD13, HSF4, IFI16, INSM1, IRF2, IRF7, IRX3, IRX5, ISL1, JUNB, JUND, KLF15, KLF2, KLF4, KLF5, KLF6, KLF9, LHX3, LHX4, LMX1B, MAF, MAFB, MAFF, MAFG, MAFK, MEF2A, MESP2, MITF, MLXIPL, MSC, MXD3, MYBL1, MYBL2, MYC, MYEF2, NEUROG3, NFATC3, NFE2, NFE2L1, NFIL3, NFKB1, NFKBIZ, NKX2-3, NKX3-2, NKX6-3, NPAS1, NR1D1, NR1D2, NR2F1, NR4A1, NR4A2, NR4A3, NR5A2, NR6A1, NRG1, ONECUT2, ONECUT3, OSR2, OTP, OTX1, OVOL2, PATZ1, PAX8, PAX9, PBX4, PHF10, PHF7, PLSCR1, POU2F1, POU2F2, POU3F3, POU4F1, POU5F1, PPARD, PPARG, PRDM1, PRDM13, PRDM5, RARG, RAX, RELB, RNF141, RORA, SALL4, SARNP, SHOX2, SIM1, SIX1, SIX2, SIX3, SKIL, SNAI1, SNAI3, SOX1, SOX12, SOX3, SOX4, SOX9, SP110, SP9, SPI1, SPIB, SRF, STAT1, STAT3, STAT5A, TAL1, TBX1, TBX2, TBX3, TBX4, TBX6, TCF4, TCF7, TCF7L1, TCF7L2, TCFL5, TEAD4, TFAP2A, TFDP2, TFE3, TGFB1I1, TGIF1, THRA, TP63, TRPS1, TSC22D1, TSHZ1, TSHZ3, TXK, VENTX, WT1, ZFHX3, ZFP90, ZIC2, ZIC5, ZNF10, ZNF136, ZNF138, ZNF154, ZNF175, ZNF22, ZNF239, ZNF251, ZNF256, ZNF267, ZNF274, ZNF284, ZNF367, ZNF395, ZNF43, ZNF431, ZNF433, ZNF492, ZNF496, ZNF536, ZNF69, ZNF692, ZNF711, ZNF85, ZSCAN12

Column: 41467_2022_33558_MOESM7_ESM.xlsx-Sheet1-Weakened_loop_anchor_gene
Caption: more loop-mediated cis-element interaction occurs in low DoD region (Fig. 5b). Upon infection, about 186**4**  Supplementary Dataset 4
Genes (1068): A2ML1, ABCA6, ABCC5, ABCE1, ABL1, ACBD5, ACBD7, ACER3, ACOT7, ACSL1, ACTMAP, ACTN1, ACTR5, ADAM12, ADGRV1, ADK, ADORA1, ADORA2A, AFDN, AFF3, AFP, AGBL4, AGPAT1, AGPAT3, AHCYL2, AHRR, AIF1, AK1, AK4, AK5, AK6, AKIRIN2, AKNAD1, AKR1C3, AKT1, AKT1S1, ALDH1A2, ALDH7A1, ALDH9A1, ALOX12, AMBRA1, AMMECR1, ANKFY1, ANKHD1, ANKHD1-EIF4EBP3, ANKLE2, ANKRD2, ANKRD22, ANKRD44, ANKS6, ANKUB1, ANXA10, ANXA2, AOC3, AOX1, AP1B1, AP2B1, AP3M1, APBB2, APLF, ARCN1, ARF5, ARHGAP15, ARHGAP18, ARHGAP26, ARHGEF1, ARHGEF10, ARHGEF3, ARHGEF39, ARHGEF6, ARL8B, ARMC6, ARPC4, ARPC4-TTLL3, ASAP2, ASIC4, ASPSCR1, ASTN1, ASZ1, ATF3, ATF5, ATF6B, ATF7, ATF7-NPFF, ATG16L1, ATG2B, ATG7, ATP5F1C, ATP6AP2, ATP6V0A1, ATP6V0B, ATP6V0D2, ATP6V1G2, ATP8B4, ATXN7, AUTS2, B3GAT2, B3GNT3, B3GNT5, B4GALT2, B4GALT5, BABAM2, BACC1, BACE2, BACH2, BAG3, BANK1, BAZ1B, BBX, BCKDHB, BCKDK, BCL6, BCL7B, BCR, BDH2, BKGD, BMAL1, BMERB1, BORA, BPHL, BPIFB1, BPIFB4, BRCA1, BRINP2, BRWD1, BSDC1, BTN2A1, C19orf81, C1orf53, C2, C3orf80, C5AR1, C6, C7, CA8, CABCOCO1, CACNG2, CALCRL, CALU, CAMK2A, CAPN1, CAPN6, CAPN7, CASP3, CASQ1, CBR4, CCDC107, CCDC146, CCDC171, CCDC178, CCDC63, CCDC66, CCDC88A, CCM2L, CCN4, CCNG2, CCR3, CD200R1L, CD7, CD79A, CD84, CDC42, CDC42BPA, CDC42EP3, CDH10, CDH23, CDV3, CEACAM21, CEACAM6, CEACAM7, CELF1, CELF4, CEMIP2, CENPS, CENPS-CORT, CEP170B, CEP192, CEP295, CERKL, CERS2, CETP, CFB, CH25H, CHD8, CHD9, CHEK1, CHPF, CHRM3, CHST11, CHSY1, CHURC1-FNTB, CIMAP2, CITED2, CLASP1, CLCA1, CLCC1, CLEC1B, CLEC2D, CLK1, CLNS1A, CLPB, CLPX, CLUL1, CMBL, CNIH3, CNP, CNTNAP4, CNTRL, COL18A1, COL23A1, COL4A1, COMMD2, COPA, COQ10B, COQ8B, CPB1, CPEB2, CPNE4, CPNE8, CPSF3, CPVL, CRB1, CREG1, CRISP1, CRYBG1, CSDE1, CSMD1, CSNK1D, CTDNEP1, CTIF, CTNNA1, CTR9, CTSD, CUL7, CXCL12, CXorf38, CYB5D2, CYP19A1, CYP1B1, CYP39A1, CYSTM1, DAAM1, DAPK1, DAPK2, DBN1, DCAF8, DCC, DCLK3, DDX39B, DDX41, DDX60L, DFFA, DHX34, DHX9, DIP2B, DIS3, DLGAP1, DLX1, DNAH12, DNAH2, DNAJC10, DNAJC7, DNER, DOCK4, DOCK5, DOK3, DPP6, DPP8, DPYSL2, DPYSL5, DTX1, DUSP15, DUSP6, DUSP7, DUT, DYNC1H1, DZIP1L, E2F3, ECE1, EDEM3, EFHC1, EHD2, EHMT2, EI24, EIF2B5, EIF2D, EIF3E, EIF3F, EIF5B, ELF1, ELOVL5, ELP5, EMILIN2, ENC1, ENG, EP300, EPRS1, ERAP2, ESR2, ESRRG, ESYT1, ETFB, EXOC3, EXOC6B, EXOSC10, EXOSC2, EXT1, F5, FAM114A2, FAM135A, FAM13A, FAM13B, FAM171A1, FAM174B, FAM184A, FAM221B, FANK1, FAP, FAR2, FBLN1, FBXL14, FBXL5, FBXO17, FBXO27, FBXO36, FCAMR, FCRL3, FCRL4, FGGY, FIGNL2, FKBP14, FKBPL, FLII, FMNL3, FMO1, FMO4, FNBP4, FNIP2, FNTB, FOXN1, FOXP1, FOXP2, FOXP3, FOXS1, FRMPD3, FRY, FSCN3, FSD2, FSIP1, FTO, FYTTD1, GABBR2, GABRA2, GABRB1, GABRR2, GALNT15, GARNL3, GARS1, GATA4, GBA2, GCC1, GCG, GDF15, GINS4, GK, GLDN, GLE1, GLIPR1, GLIPR1L2, GLIS3, GNA15, GNG12, GNG4, GNPTG, GOLGA1, GOLGA3, GORASP1, GPA33, GPCPD1, GPM6A, GPN3, GPR153, GPR157, GPR176, GPR55, GRAMD1B, GRB14, GRIA1, GRK3, GSAP, GSN, GTF3A, GTPBP4, HAPLN2, HAX1, HBE1, HBG2, HCK, HDAC1, HDAC2, HDAC9, HDDC2, HEATR1, HEATR5B, HEBP2, HECTD1, HECTD2, HERC3, HERC6, HERPUD1, HEXB, HID1, HINT2, HMGXB3, HNMT, HNRNPC, HNRNPH1, HOMER3, HOXB7, HOXB9, HPS3, HRH1, HS2ST1, HS3ST5, HSBP1, HSD17B12, HSP90B1, HSPA14, HSPB1, HSPH1, HTR7, IARS1, IARS2, ICE1, ICE2, IDI1, IFIH1, IFT52, IGF1R, IGF2BP1, IGFBP7, IGLON5, IKZF4, IL17B, IL17RD, IL19, IL1R1, IL1R2, IL20RB, IL4I1, IL4R, ING4, INO80, INO80D, INPP5D, IP6K1, IQCE, IQCJ, IQGAP2, IQSEC1, IRAG2, IRAK2, ITGA4, ITGAL, ITM2B, ITM2C, ITPKC, IVD, JAK3, KANK1, KCNC3, KCNIP4, KCNK5, KCP, KCTD10, KCTD16, KDM3B, KDM4A, KDM4C, KIAA0232, KIAA0513, KIAA0825, KIF21B, KIF27, KIFBP, KIN, KLC4, KLHL29, KLHL7, KMT2E, KPNA4, KRABD5, KRR1, KRT3, KRT78, KSR2, KYAT1, KYNU, LAMC3, LARGE1, LARS1, LDLRAD4, LFNG, LGALS3, LGALS8, LHX9, LIMD2, LIMS1, LIPA, LIPC, LIPJ, LOXL3, LPA, LPAR1, LPAR5, LRCH3, LRIG2, LRP12, LRP2, LRRC8A, LSM5, LSM7, LTC4S, LYN, LYST, M1AP, MADD, MAF, MAML1, MAN1C1, MAP3K13, MAP3K14, MAP3K20, MAP7, MAPKAP1, MARCHF1, MARCHF6, MASTL, MAX, MB21D2, MBOAT1, MCF2L2, MCTP1, MDH2, MDN1, MED12L, MED14, MED22, MED26, MEF2A, MEIOB, MEOX1, METAP1D, METTL23, METTL9, MFAP3, MFSD11, MGAT4B, MGLL, MGST3, MICAL2, MIEF2, MIS18BP1, MITD1, MMP25, MOB1A, MOBP, MORC1, MORC2, MOSPD1, MOSPD3, MPHOSPH6, MPP3, MROH7, MRPL2, MRPL30, MRPL33, MRPL52, MRPL58, MSRA, MSRB1, MTHFD2, MTIF3, MTMR14, MTOR, MTUS1, MTX3, MX1, MYADML2, MYBPH, MYH14, MYL6, MYO16, MYO18B, MYO1H, MYOF, NAA40, NARS2, NAT1, NAV1, NCK1, NCKAP1, NDFIP2, NDRG1, NDST3, NDUFAF6, NDUFS1, NEIL2, NELFE, NFE2L2, NFKBIL1, NFRKB, NFX1, NHS, NIBAN1, NIF3L1, NIPAL3, NLN, NLRP3, NMD3, NMNAT3, NMRK1, NMT2, NOC3L, NOL8, NOP53, NOS1, NPL, NR5A2, NRSN2, NSL1, NSMCE1, NT5DC3, NTM, NTMT1, NTNG1, NUDCD1, NUDT9, NUP160, NUP188, NUP205, NUP62, NUP88, NUP98, NWD1, NXN, OAS1, OAS2, OAS3, ODAPH, ODF2L, OGG1, OGT, OLFM2, OPN5, OR51B5, OSBPL8, OSTF1, OTOA, OTUD4, OVCH2, P2RX7, P2RY14, P2RY6, PABIR2, PABIR3, PACC1, PACS2, PAK1, PAK3, PALD1, PALLD, PAPOLA, PAPPA2, PAQR5, PARP1, PARP6, PARP8, PCDH1, PCGF5, PCM1, PCOLCE2, PDCD6, PDE12, PDE1C, PDE3B, PDE6D, PDE7B, PDGFRB, PDP2, PDS5A, PEDS1, PEDS1-UBE2V1, PEX14, PEX19, PEX6, PFDN1, PFKP, PHAX, PHGR1, PHLDB1, PHLPP1, PIGY, PIKFYVE, PILRB, PIPOX, PIRT, PITRM1, PKD2L2, PKHD1, PKM, PLAG1, PLB1, PLCB1, PLEKHA2, PLEKHA8, PLXNC1, PMPCA, POC1A, POLR1C, POLR2B, POLR2H, POLR2M, POLR3GL, POU2F1, POU2F2, PPID, PPIE, PPP1R3C, PPP1R3F, PPP2R3A, PRDM4, PRELID2, PROM1, PRPF39, PRPF40A, PRPF6, PRPS1, PRR7, PRRC2A, PRSS36, PSD3, PSIP1, PSME3IP1, PTGER4, PTK2B, PTPRC, PTPRG, PTTG1, PTX3, PUM2, PWP1, PXDC1, PYCR1, PYROXD2, PYURF, RAB11FIP3, RAB11FIP5, RAB14, RAB20, RAB2A, RAB31, RAB5B, RABEP1, RAD17, RAD51B, RAD9B, RALGPS1, RANBP2, RASA1, RASA3, RASAL1, RBCK1, RBKS, RBM20, RBM25, RBM38, RBM39, RBMX, RC3H1, RCAN2, RCHY1, RGP1, RGS12, RHCG, RIMKLB, RIN2, RIOK1, RNASEK, RNF122, RNF213, RNF216, RNLS, ROBO1, ROR2, RPL21, RPP38, RPS6KA2, RSL1D1, RSPO2, RSPRY1, RTL9, RTN4, RXRA, S100A11, S1PR1, SAMD12, SCAI, SCGN, SCRN1, SCUBE1, SDAD1, SEC16A, SEC23IP, SEC24A, SECTM1, SELENON, SEMA3A, SEMA4B, SEPHS1, SEPHS2, SEPTIN9, SETD5, SETD7, SETDB1, SETX, SEZ6, SEZ6L, SF3B1, SFI1, SFSWAP, SH3BP1, SHTN1, SIGLEC14, SIGLEC5, SIVA1, SKAP1, SLC16A3, SLC17A2, SLC18B1, SLC20A1, SLC22A1, SLC25A29, SLC25A42, SLC2A7, SLC30A10, SLC30A5, SLC30A8, SLC6A11, SLC6A20, SLC7A7, SLC8A1, SLF2, SLIRP, SMARCA2, SMARCC2, SMCR8, SMG7, SMO, SNAP47, SNRNP48, SNRPA, SNW1, SNX10, SNX11, SORBS1, SPAG8, SPARCL1, SPATS2, SPNS3, SPPL2B, SPTAN1, SPTLC2, SRGN, SRL, SRP72, SRPK2, SRSF2, SSBP4, ST13, ST18, ST3GAL3, ST3GAL4, ST7, STAG2, STK11IP, STK24, STK35, STK4, STRADA, STRIP2, STT3A, STXBP5, STYXL2, SULT1E1, SUPT16H, SUPT20H, SUSD4, SUV39H2, SV2B, SWAP70, SYCP2L, SYNCRIP, SYNE1, SYNE2, SYNJ2, SYP, SYT2, SYT3, TAF1, TAF1D, TAGAP, TARDBP, TASOR, TBC1D12, TBC1D17, TBC1D5, TBPL1, TCF20, TCF7L2, TCHH, TCP11, TEX22, TFAP4, THAP6, THBS4, THNSL1, THOC5, THPO, THRAP3, TIAL1, TLN1, TLR5, TMCO1, TMEM123, TMEM161A, TMEM161B, TMEM198, TMEM203, TMEM266, TMEM273, TMEM63C, TMEM74, TMEM8B, TMPRSS2, TMPRSS9, TNFRSF10C, TNFRSF21, TNFSF4, TNKS2, TNPO1, TNPO3, TOLLIP, TOP3A, TOPBP1, TP73, TPCN2, TPD52, TPD52L1, TPM2, TPR, TPRG1, TPRN, TRAM2, TRANK1, TRAPPC3, TREH, TRERF1, TRIM5, TRIOBP, TRIP12, TRMT9B, TRPM3, TRRAP, TSC22D1, TTC21A, TTC22, TTC27, TTF1, TTI2, TUB, TUSC3, TXNDC9, TXNRD1, UBA2, UBAC2, UBAP2L, UBASH3B, UBE2J1, UBE2Q2, UBE2V1, UBTD1, UCK2, UHRF2, UNC13B, UNKL, UPB1, UPF2, UPK2, UQCC4, UQCC6, USO1, USP4, USP7, USP9X, VAPA, VASH1, VEPH1, VLDLR, VPS29, VPS8, VSIG10L, WAPL, WARS1, WASHC4, WASHC5, WBP1L, WDFY4, WDR25, WDR47, WDR91, WNK1, WNT5B, WNT9A, WRAP73, WRN, WWOX, WWTR1, XAF1, XIRP1, XPO1, XPO5, YES1, YWHAH, YY1, ZBED11, ZBTB10, ZBTB12, ZC3H10, ZC3H7A, ZCWPW1, ZFPM1, ZFPM2, ZFYVE16, ZFYVE27, ZHX2, ZIC2, ZNF124, ZNF141, ZNF213, ZNF250, ZNF267, ZNF277, ZNF287, ZNF512B, ZNF561, ZNF584, ZNF623, ZNF624, ZNF641, ZNF695, ZNF707, ZNF721, ZNF782, ZNF84, ZNRF1, ZSWIM4, ZZEF1

Column: 41467_2022_33558_MOESM7_ESM.xlsx-Sheet1-Unnamed_1
Caption: more loop-mediated cis-element interaction occurs in low DoD region (Fig. 5b). Upon infection, about 186**4**  Supplementary Dataset 4
Genes (1073): A2ML1, ABCA6, ABCC5, ABCE1, ABL1, ACBD5, ACBD7, ACER3, ACOT7, ACSL1, ACTMAP, ACTN1, ACTR5, ADAM12, ADGRV1, ADK, ADORA1, ADORA2A, AFDN, AFF3, AFP, AGBL1, AGBL4, AGPAT1, AGPAT3, AHCYL2, AHRR, AIF1, AK1, AK4, AK5, AKIRIN2, AKNAD1, AKR1C3, AKT1, AKT1S1, ALDH1A2, ALDH7A1, ALDH9A1, ALOX12, AMBRA1, AMMECR1, ANKFY1, ANKHD1, ANKHD1-EIF4EBP3, ANKLE2, ANKRD2, ANKRD22, ANKRD44, ANKS6, ANKUB1, ANXA10, ANXA2, AOC3, AOX1, AP1B1, AP2B1, AP3M1, APBB2, APLF, ARCN1, ARF5, ARHGAP15, ARHGAP18, ARHGAP26, ARHGEF1, ARHGEF10, ARHGEF3, ARHGEF39, ARHGEF6, ARL8B, ARMC6, ARPC4, ARPC4-TTLL3, ASAP2, ASIC4, ASPSCR1, ASTN1, ASZ1, ATF3, ATF5, ATF6B, ATF7, ATG16L1, ATG2B, ATG7, ATP5F1C, ATP6AP2, ATP6V0A1, ATP6V0B, ATP6V0D2, ATP6V1G2, ATP8B4, ATXN7, AUTS2, B3GAT2, B3GNT3, B3GNT5, B4GALT2, B4GALT5, BABAM2, BACC1, BACE2, BACH2, BAG3, BANK1, BAZ1B, BBX, BCKDHB, BCKDK, BCL6, BCL7B, BCR, BDH2, BKGD, BMAL1, BMERB1, BORA, BPHL, BPIFB1, BPIFB4, BRCA1, BRINP2, BRWD1, BSDC1, BTN2A1, C19orf81, C1orf53, C2, C2orf15, C3orf80, C5AR1, C6, C7, CA8, CABCOCO1, CACNG2, CALCRL, CALU, CAMK2A, CAPN1, CAPN6, CAPN7, CASP3, CASQ1, CBR4, CCDC107, CCDC146, CCDC171, CCDC178, CCDC63, CCDC66, CCDC88A, CCM2L, CCN4, CCNG2, CCR3, CD200R1L, CD7, CD79A, CD84, CDC42, CDC42BPA, CDC42EP3, CDH10, CDH23, CDV3, CEACAM21, CEACAM6, CEACAM7, CELF1, CELF4, CEMIP2, CENPS-CORT, CEP170B, CEP192, CEP295, CERKL, CERS2, CETP, CFB, CH25H, CHD8, CHD9, CHEK1, CHN2, CHPF, CHRM3, CHST11, CHSY1, CHURC1-FNTB, CIMAP2, CITED2, CLASP1, CLCA1, CLCC1, CLEC1B, CLEC2D, CLK1, CLNS1A, CLPB, CLPX, CLUL1, CMBL, CNIH3, CNP, CNTNAP4, CNTRL, COL18A1, COL23A1, COL4A1, COMMD2, COPA, COQ10B, COQ8B, CPB1, CPEB2, CPNE4, CPNE8, CPSF3, CPVL, CRB1, CREG1, CRISP1, CSDE1, CSMD1, CSNK1D, CTDNEP1, CTIF, CTNNA1, CTR9, CTSD, CUL7, CXCL12, CXorf38, CYB5D2, CYP19A1, CYP1B1, CYP39A1, CYSTM1, DAAM1, DAPK1, DAPK2, DBN1, DCAF8, DCC, DCLK3, DDX39B, DDX41, DDX60L, DFFA, DHX34, DHX9, DIP2B, DIS3, DLGAP1, DLX1, DNAH12, DNAH2, DNAJC10, DNAJC7, DNER, DOCK4, DOCK5, DOK3, DPP6, DPP8, DPYSL2, DPYSL5, DTX1, DUSP15, DUSP6, DUSP7, DUT, DYNC1H1, DZIP1L, E2F3, ECE1, EDEM3, EFHC1, EHD2, EHMT2, EI24, EIF2B5, EIF2D, EIF3E, EIF3F, EIF5B, ELF1, ELOVL5, ELP5, EMILIN2, ENC1, ENG, EP300, EPRS1, ERAP2, ESR2, ESRRG, ESYT1, ETFB, EXOC3, EXOC6B, EXOSC10, EXOSC2, EXT1, F5, FAM114A2, FAM135A, FAM13A, FAM13B, FAM171A1, FAM174B, FAM184A, FAM221B, FANK1, FAP, FAR2, FBLN1, FBXL14, FBXL5, FBXO17, FBXO27, FBXO36, FCAMR, FCRL3, FCRL4, FGGY, FKBP14, FKBPL, FLII, FMNL3, FMO1, FMO4, FNBP4, FNIP2, FNTB, FOXN1, FOXP1, FOXP2, FOXP3, FOXS1, FRMPD3, FRY, FSCN3, FSD2, FSIP1, FTO, FYTTD1, GABBR2, GABRA2, GABRB1, GABRR2, GALNT15, GARNL3, GAS2L2, GATA4, GBA2, GCC1, GCG, GDF15, GINS4, GK, GLDN, GLE1, GLIPR1, GLIPR1L2, GLIS3, GNA15, GNG12, GNG4, GNPTG, GOLGA1, GOLGA3, GORASP1, GPA33, GPCPD1, GPM6A, GPN3, GPR153, GPR157, GPR176, GPR55, GRAMD1B, GRB14, GRIA1, GRK3, GSAP, GSN, GTF3A, GTPBP4, HAPLN2, HAX1, HBE1, HBG2, HCK, HDAC1, HDAC2, HDAC9, HDDC2, HEATR1, HEATR5B, HEATR9, HEBP2, HECTD1, HECTD2, HERC3, HERC6, HERPUD1, HEXB, HID1, HINT2, HMGXB3, HNMT, HNRNPC, HNRNPH1, HOMER3, HOXB7, HOXB9, HPS3, HRH1, HS2ST1, HS3ST5, HSBP1, HSD17B12, HSP90B1, HSPA14, HSPB1, HSPH1, HTR7, IARS1, IARS2, ICE1, ICE2, IDI1, IFIH1, IFT52, IGF1R, IGF2BP1, IGFBP7, IGLON5, IKZF4, IL17B, IL17RD, IL19, IL1R1, IL1R2, IL20RB, IL4I1, IL4R, ING4, INO80, INO80D, INPP5D, IP6K1, IQCE, IQCJ, IQCJ-SCHIP1, IQGAP2, IQSEC1, IRAG2, IRAK2, ITGA4, ITGAL, ITM2B, ITM2C, ITPKC, IVD, JAK3, KANK1, KCNC3, KCNIP4, KCNK5, KCP, KCTD10, KCTD16, KDM3B, KDM4A, KDM4C, KIAA0232, KIAA0513, KIAA0825, KIF21B, KIF27, KIFBP, KIN, KLC4, KLHL29, KLHL7, KMT2E, KPNA4, KRABD5, KRR1, KRT3, KRT78, KSR2, KYAT1, KYNU, LAMC3, LARGE1, LARS1, LDLRAD4, LFNG, LGALS3, LGALS8, LHX9, LIMD2, LIMS1, LIPA, LIPC, LIPJ, LOXL3, LPA, LPAR1, LPAR5, LRCH3, LRIG2, LRP12, LRP2, LRRC8A, LSM5, LSM7, LTC4S, LYN, LYST, LYZL6, M1AP, MADD, MAF, MAML1, MAN1C1, MAP3K13, MAP3K14, MAP3K20, MAP7, MAPKAP1, MASTL, MAX, MB21D2, MBOAT1, MCF2L2, MCTP1, MDH2, MDN1, MED12L, MED14, MED22, MED26, MEF2A, MEIOB, MEOX1, METAP1D, METTL23, METTL9, MFAP3, MFSD11, MGAT4B, MGLL, MGST3, MICAL2, MIEF2, MIS18BP1, MITD1, MMP25, MOB1A, MOBP, MORC1, MORC2, MOSPD1, MOSPD3, MPHOSPH6, MPP3, MROH7, MRPL2, MRPL30, MRPL33, MRPL52, MRPL58, MSRA, MSRB1, MTHFD2, MTIF3, MTMR14, MTOR, MTUS1, MTX3, MX1, MYADML2, MYBPH, MYH14, MYL6, MYO16, MYO18B, MYO1H, MYOF, NAA40, NARS2, NAT1, NAV1, NCK1, NCKAP1, NDFIP2, NDRG1, NDST3, NDUFAF6, NDUFS1, NEIL2, NELFE, NFE2L2, NFKBIL1, NFRKB, NFX1, NHS, NIBAN1, NIF3L1, NIPAL3, NLN, NLRP3, NMD3, NMNAT3, NMRK1, NMT2, NOC3L, NOL12, NOL8, NOP53, NOS1, NOX5, NPL, NR5A2, NRSN2, NSL1, NSMCE1, NT5DC3, NTM, NTMT1, NTNG1, NUDCD1, NUDT9, NUP160, NUP188, NUP205, NUP62, NUP88, NUP98, NWD1, NXN, OAS1, OAS2, OAS3, ODAPH, ODF2L, OGG1, OGT, OLFM2, OPN5, OSBPL8, OSTF1, OTOA, OTUD4, OVCH2, P2RX7, P2RY14, P2RY6, PABIR2, PABIR3, PACC1, PACS2, PAK1, PAK3, PALD1, PALLD, PAPOLA, PAPPA2, PAQR5, PARP1, PARP6, PARP8, PCDH1, PCGF5, PCM1, PCOLCE2, PDCD6, PDE12, PDE1C, PDE3B, PDE6D, PDE7B, PDGFRB, PDP2, PDS5A, PEDS1, PEDS1-UBE2V1, PEX14, PEX19, PEX6, PFDN1, PFKP, PHAX, PHGR1, PHLDB1, PHLPP1, PIGY, PIKFYVE, PILRB, PIPOX, PIRT, PITRM1, PKD2L2, PKHD1, PKM, PLAG1, PLB1, PLCB1, PLEKHA2, PLEKHA8, PLXNC1, PMPCA, POC1A, POLR1C, POLR2B, POLR2H, POLR2M, POLR3GL, POU2F1, POU2F2, PPID, PPIE, PPP1R3C, PPP1R3F, PPP2R3A, PRDM4, PRELID2, PROM1, PRPF39, PRPF40A, PRPF6, PRPS1, PRR7, PRRC2A, PRSS36, PSD3, PSIP1, PSME3IP1, PTGER4, PTK2B, PTPRC, PTPRG, PTTG1, PTX3, PUM2, PWP1, PXDC1, PYCR1, PYROXD2, PYURF, RAB11FIP3, RAB11FIP5, RAB14, RAB20, RAB2A, RAB31, RAB5B, RABEP1, RAD17, RAD51B, RAD9B, RALGPS1, RANBP2, RASA1, RASA3, RASAL1, RASL10B, RASSF5, RBCK1, RBKS, RBM20, RBM25, RBM38, RBM39, RBMX, RC3H1, RCAN2, RCHY1, RGP1, RGS12, RHCG, RIMKLB, RIN2, RIOK1, RNASEK, RNF122, RNF213, RNF216, RNLS, ROBO1, ROR2, RPL21, RPP38, RPS6KA2, RSL1D1, RSPO2, RSPRY1, RTL9, RTN4, RXRA, S100A11, S1PR1, SAMD12, SCAI, SCGN, SCRN1, SCUBE1, SDAD1, SEC16A, SEC23IP, SEC24A, SECTM1, SELENON, SEMA3A, SEMA4B, SEPHS1, SEPHS2, SEPTIN9, SETD5, SETD7, SETDB1, SETX, SEZ6, SEZ6L, SF3B1, SFI1, SFSWAP, SH3BP1, SHTN1, SIGLEC14, SIGLEC5, SIVA1, SKAP1, SLC16A3, SLC17A2, SLC18B1, SLC20A1, SLC22A1, SLC25A29, SLC25A42, SLC2A7, SLC30A10, SLC30A5, SLC30A8, SLC6A11, SLC6A20, SLC7A7, SLC8A1, SLF2, SLIRP, SMARCA2, SMARCC2, SMCR8, SMG7, SMO, SNAP47, SNRNP48, SNRPA, SNW1, SNX10, SNX11, SOD2, SORBS1, SPAG8, SPARCL1, SPATS2, SPNS3, SPPL2B, SPTAN1, SPTLC2, SRGN, SRL, SRP72, SRPK2, SRSF2, SSBP4, ST13, ST18, ST3GAL3, ST3GAL4, ST7, STAG2, STK11IP, STK24, STK35, STK4, STRADA, STRIP2, STT3A, STXBP5, SULT1E1, SUPT16H, SUPT20H, SUSD4, SUV39H2, SV2B, SWAP70, SYCP2L, SYNCRIP, SYNE1, SYNE2, SYNJ2, SYP, SYT2, SYT3, TAF1, TAF15, TAF1D, TAF9, TAGAP, TARDBP, TASOR, TBC1D12, TBC1D17, TBC1D5, TBPL1, TCF20, TCF7L2, TCHH, TCP11, TEX22, TFAP4, THAP6, THBS4, THNSL1, THOC5, THPO, THRAP3, TIAL1, TLN1, TLR5, TMCO1, TMEM123, TMEM161A, TMEM161B, TMEM198, TMEM203, TMEM266, TMEM273, TMEM63C, TMEM74, TMEM8B, TMPRSS2, TMPRSS9, TNFRSF10C, TNFRSF21, TNFSF4, TNKS2, TNPO1, TNPO3, TOLLIP, TOP3A, TOPBP1, TP73, TPCN2, TPD52, TPD52L1, TPM2, TPR, TPRG1, TPRN, TRAM2, TRANK1, TRAPPC3, TREH, TRERF1, TRIM5, TRIOBP, TRIP12, TRMT9B, TRPM3, TRRAP, TSC22D1, TTC21A, TTC22, TTC27, TTF1, TTI2, TUB, TUSC3, TXNDC9, TXNRD1, UBA2, UBAC2, UBAP2L, UBASH3B, UBE2J1, UBE2Q2, UBE2V1, UBTD1, UCK2, UHRF2, UNC13B, UNKL, UPB1, UPF2, UPK2, UQCC4, UQCC6, USO1, USP4, USP7, USP9X, VAPA, VASH1, VEPH1, VLDLR, VPS29, VPS8, VSIG10L, WAPL, WARS1, WASHC4, WASHC5, WBP1L, WDFY4, WDR25, WDR47, WDR91, WNK1, WNT5B, WNT9A, WRAP73, WRN, WWOX, WWTR1, XAF1, XIRP1, XPO1, XPO5, YES1, YWHAH, YY1, ZBED11, ZBTB10, ZBTB12, ZC3H10, ZC3H7A, ZCWPW1, ZFPM1, ZFPM2, ZFYVE16, ZFYVE27, ZHX2, ZIC2, ZNF124, ZNF141, ZNF213, ZNF250, ZNF267, ZNF277, ZNF287, ZNF512B, ZNF561, ZNF584, ZNF623, ZNF624, ZNF641, ZNF670, ZNF695, ZNF707, ZNF721, ZNF782, ZNF84, ZNRF1, ZSWIM4, ZZEF1
